Source: Rummagene, which extracts columns of genes from supplementary tables. Genes are given as human symbols even where the study used another organism, and not in the table's order.

Genes (23): CYP17A1 CYP11A1 AMHR2 NR5A1 CYB5A SRD5A2 HSD17B3 AR ATRX WNT4 DHCR7 SRY LHCGR HSD3B2 TSPYL1 WT1 POR DHH CBX2 NR0B1 MAMLD1 SOX9 DMRT1
Column: EC-18-0376.nxml--Unnamed_0
Caption: identified in AMH, AMHR2, AR, DHCR7, HSD17B3, HSD3B2, LHCGR, MAMLD1, NR5A1, SRD5A2 and WT1 (**Table 5**)  Summary of the frequency of mutations and VOUS found for each geneHSD3B2LHCGRMAMLD1NR0B1NR3C1NR5A1PORRSPO1SOX9SRD5A2SRYSTARTSPYL1WNT4WT1

Genes (15): AMH ARX ATRX CYB5A CBX2 CYP11B1 AMHR2 CYP11A1 HSD17B3 CYP17A1 DMRT1 AR CYP19A1 DHCR7 DHH
Column: EC-18-0376.nxml--Gene

Genes (15): NR5A1 SRD5A2 SRY NR3C1 SOX9 TSPYL1 LHCGR MAMLD1 WT1 RSPO1 HSD3B2 NR0B1 STAR POR WNT4
Column: EC-18-0376.nxml--Gene_1

Paper: PMC6373624
